Paper: PMC10326287
Gene lists read by software from the paper's tables and supplementary files (Rummagene). Names were converted to human gene symbols, whatever the organism studied; row order is not kept.

Column: Table3.DOCX-0-Antigen
Caption: Click here for additional data file
Genes (23): CD14 CD163 CD19 CD274 CD33 CD36 CD38 CD40 CD86 CLEC4C CLEC9A CX3CR1 ENTPD1 FCGR1A IL3RA MRC1 NCAM1 NECTIN2 PDCD1LG2 PTPRC PVR THBD THY1
